Gene lists read by software from the paper's tables and supplementary files (Rummagene). Names were converted to human gene symbols, whatever the organism studied; row order is not kept.

Genes (6): LSP1 HOOK2 CD6 RGS12 UPP1 SH3PXD2A
Column: 13148_2018_Article_580.nxml--Gene
Caption: EPIC methylation array. Genes that showed some of the greatest Δ-beta values, including CD6, HOOK**2**  Comparison of % methylation changes in CF subjects at gene-specific CpGs: EPIC Δ-beta vs targeted NGS Δ-beta valueCD6HOOK2LSP1RGS12SH3PXD2AUPP1

Genes (10): GPLD1 SH3PXD2A TNFSF8 UPP1 RGS12 CD6 PTPRN2 LSP1 S100A14 HOOK2
Column: 13148_2018_580_MOESM1_ESM.docx-0-Gene
Caption: term to account for repeat measurements from the same subject (RUL, RLL). We identified **1**  Table S1. Top hypo- and hyper-methylated CpGs in CF that are associated with known genes. (DOCX 17 kb)

Paper: PMC6288922
